Gene lists read by software from the paper's tables and supplementary files (Rummagene). Names were converted to human gene symbols, whatever the organism studied; row order is not kept.

Genes (84): A2M, ADD3, ADH1B, AHNAK, ALDH3A2, ANXA2, AOC3, APCS, APOB, APOC3, ASPN, B4GALT1, BGN, BLVRB, BPGM, BTD, C4BPA, CA1, CA2, CA4, CAVIN1, CD59, CFH, CLU, COL1A2, DCN, DDAH2, DEFA3, EHD2, EIF4G3, F13A1, FABP4, FGA, FGB, FGG, FN1, FRAS1, FREM2, GGT5, GPX3, H1-0, H4C1, HBA1, HBB, HBD, HBG2, HP, HSP90B1, HSPA5, HYOU1, ISLR, KCTD12, LCP1, LGALS1, LGALS3, LGALS3BP, LUM, LYZ, MYH11, MYO1C, OGN, PARP1, PDIA3, PDIA4, PRDX2, PRELP, RPL18A, RTN4RL2, S100A4, SLC2A1, SLC4A1, SNRPF, SOD3, SPTA1, SPTB, SSBP1, TAGLN, TFF3, TG, TGFBI, TNXB, TPM3, TYMP, VWA1
Column: PMIC-25--s002.xlsx-S_Table_1_2-Dataset_1; PMIC-25--s002.xlsx-S_Table_1_4-Dataset_1

Genes (68): A2M, ADH1B, ADIRF, AGR2, AHNAK, ANXA2, AOC3, APCS, APMAP, APOB, APOC3, BLVRB, BPGM, BTD, C4BPA, CA1, CA2, CA4, CAVIN1, CLU, COL15A1, CPQ, CPVL, CRYAB, DCN, DEFA3, DES, EHD2, EHD4, ESD, FGA, FGB, FGG, FRAS1, GGT5, GLIPR2, HBA1, HBB, HBD, HP, ILF3, ISLR, KCTD12, KCTD17, KRT7, KRT8, LYZ, MFGE8, PLVAP, PRDX2, RRAS, RTN4RL2, S100A8, SEC24C, SERPINH1, SLC2A1, SLC4A1, SNTB1, SOD3, SPTA1, SPTB, STOM, TFF3, TG, TNC, TNXB, TYMP, YWHAG
Column: PMIC-25--s002.xlsx-S_Table_1_2-Dataset_2; PMIC-25--s002.xlsx-S_Table_1_4-Dataset_2

Genes (181): A2M, ACAA2, ACSF2, ACTB, ACTG1, ACTR2, AGR2, AK2, ALAD, ALDH1A1, ALDH2, ALDH7A1, ANXA1, AOC3, APCS, ARF3, ARHGDIB, ARPC1B, ARPC3, ARPC4, ARPC5, ASAH1, ATP1B1, ATP6V1A, B4GALT1, BASP1, BAX, BCAM, BKGD, BLVRB, BPGM, BTD, C9, CA1, CA2, CA4, CALR, CAVIN1, CD74, CDH1, CHCHD2, CKB, CLIC1, COL4A2, COL6A1, CORO1A, CORO1B, CORO1C, CPQ, CRABP1, CRYAB, CTSS, DBNL, DES, DPYSL3, EFHD2, EHD2, EHD4, ENTPD1, ESD, ETHE1, FABP4, FBN1, FERMT3, FGG, FHL1, FN1, FRAS1, FREM2, GAA, GALE, GCSH, GGCT, GGT5, GLO1, GNG12, GOT1, GPD2, GPX3, GSN, GSTM3, H1-0, H1-4, H1-5, HBA1, HBB, HBD, HBG1, HLA-DRB1, HNRNPF, HSPH1, HYOU1, ICAM1, IGSF1, IMPDH2, ISLR, ITIH4, IYD, KCTD17, KRT19, LAMA5, LAMB1, LAMB2, LAMC1, LAMP2, LCP1, LGALS3, LGALS3BP, LMNB1, MATN2, MATR3, MRC2, MSN, MTCH2, MVP, MYH11, MYL4, MZB1, NID1, NPNT, PEA15, PEBP1, PFN1, PLD3, PLPP3, PLS3, PLVAP, PON2, POSTN, PPL, PPP1CA, PRDX2, PSMC1, PSMD13, PSME1, RAC2, RAD23B, RNASET2, RPL12, RPLP1, RPS14, RTN4RL2, S100A11, S100A6, SAMHD1, SCPEP1, SEC23A, SELENBP1, SEPTIN9, SERPINH1, SFXN3, SLC2A1, SLC4A1, SNTB1, SNTB2, SNX1, SOD1, SOD3, SORBS2, SORD, SPTB, SQOR, SSBP1, STAT1, TACSTD2, TFF3, TG, TINAGL1, TMSB10, TMSB4X, TMT1A, TNC, TNXB, TPO, TUBA4A, TXNDC17, VASP, VCAN, WASF2, YWHAG, ZYX
Column: PMIC-25--s002.xlsx-S_Table_1_2-Dataset_3; PMIC-25--s002.xlsx-S_Table_1_2-Dataset_4; PMIC-25--s002.xlsx-S_Table_1_4-Dataset_3; PMIC-25--s002.xlsx-S_Table_1_4-Dataset_4

Genes (112): ACTB, ACTG1, ACTR2, ALAD, ALDH1A1, ALDH2, ANXA1, APCS, ARPC1B, ASAH1, B4GALT1, BASP1, BAX, BCAM, BTD, C9, CA1, CA2, CALR, CAVIN1, CD74, CHCHD2, CKB, CLIC1, COL4A2, COL6A1, CORO1C, CRABP1, CRYAB, DBNL, DES, DPYSL3, EHD2, ENTPD1, ESD, FABP4, FBN1, FGG, FHL1, FN1, GCSH, GGCT, GLO1, GOT1, GPX3, GSN, GSTM3, HBB, HBD, HLA-DRB1, HSPH1, HYOU1, ICAM1, IMPDH2, ITIH4, KRT19, LAMA5, LAMB1, LAMB2, LAMC1, LAMP2, LGALS3, LGALS3BP, LMNB1, MRC2, MSN, MVP, MYH11, MYL4, MZB1, NID1, NPNT, PEA15, PEBP1, PLS3, PLVAP, PON2, POSTN, PPP1CA, PRDX2, RAC2, RAD23B, RNASET2, RPLP1, S100A11, S100A6, SAMHD1, SCPEP1, SEC23A, SELENBP1, SEPTIN9, SLC2A1, SLC4A1, SNTB1, SNTB2, SNX1, SOD1, SORBS2, SSBP1, STAT1, TACSTD2, TG, TINAGL1, TMT1A, TNXB, TPO, TXNDC17, VASP, VCAN, WASF2, YWHAG, ZYX
Column: PMIC-25--s002.xlsx-S_Table_1_2-Dataset_5; PMIC-25--s002.xlsx-S_Table_1_4-Dataset_5

Genes (15): C19orf25, CALU, CHMP5, CNTFR, DPY30, EIF3G, EIF4B, FABP6, GSTM2, GSTT2B, NCSTN, PSMD8, PSME2, SAP18, TMED7
Column: PMIC-25--s002.xlsx-S_Table_1_2-Dataset_6; PMIC-25--s002.xlsx-S_Table_1_4-Dataset_6

Genes (6): DSP, INA, LGALS7, PRPH, S100A8, SS18
Column: PMIC-25--s002.xlsx-S_Table_1_2-Dataset_7; PMIC-25--s002.xlsx-S_Table_1_4-Dataset_7

Genes (48): ACAT2, ANP32A, ARF1, ASS1, ATP1A1, ATP1B1, BCAP31, C1QBP, CCT4, CCT6A, CKMT1A, COPB1, DBI, EEF1B2, EIF4A1, EIF4A3, EZR, FAM3D, GATD3, H1-5, HDGF, HIBADH, HNRNPC, HNRNPU, ILF3, KRT18, LAMP1, LYPLA2, MPO, NPM1, PGK1, PNP, PSME2, RPL10A, RPL13, RPL17, RPL3, RPL35, RPL6, S100A9, SLC25A3, SND1, TPM3, TUFM, TYMP, VCP, XAF1, YBX1
Column: PMIC-25--s002.xlsx-S_Table_1_2-Dataset_8; PMIC-25--s002.xlsx-S_Table_1_4-Dataset_8

Genes (13): CAV2, CD109, ERO1A, LRPAP1, MRPL35, OBSL1, PTPN14, RAB3B, SAV1, SCG2, SEZ6L2, SLC6A1, THBS2
Column: PMIC-25--s002.xlsx-S_Table_1_2-Dataset_9; PMIC-25--s002.xlsx-S_Table_1_2-Dataset_10; PMIC-25--s002.xlsx-S_Table_1_4-Dataset_9; PMIC-25--s002.xlsx-S_Table_1_4-Dataset_10

Paper: PMC12704037
